Gene lists read by software from the paper's tables and supplementary files (Rummagene). Names were converted to human gene symbols, whatever the organism studied; row order is not kept.

Genes (14): ARMC9 BRAF KRAS LZTR1 MAPK1 MRAS NRAS PTPN11 RAF1 RIT1 RRAS2 SOS1 SOS2 SPRED2
Column: Table1.DOCX-0-Group_Name
Caption: nifH gene and the majority was identical and clustered amongst those listed in Table **S1**  Click here for additional data file

Paper: PMC4508842
